Gene lists read by software from the paper's tables and supplementary files (Rummagene). Names were converted to human gene symbols, whatever the organism studied; row order is not kept.

Genes (234): ABCA9, ABCC1, ACKR4, ACSL6, ACSM1, ADAM28, ADAMTS14, ADAMTS9, ADAT2, ADGB, ADGRE1, AK7, AKR1C1, AMY2B, AOAH, APBB1IP, APOBEC4, ARL16, ART5, ASPA, ATP5MF, AZGP1, BBOX1, BMX, C3, C4BPA, C5AR1, CALCB, CAPS, CAPS2, CAPSL, CBR4, CCL28, CD36, CD37, CD84, CDA, CDH6, CDS1, CER1, CETN1, CFAP52, CHRAC1, CIMAP3, CLCA1, CLEC12A, CLEC2D, CLEC4E, CLEC7A, CLIC6, CLTRN, CLXN, COMMD6, COX7B2, CP, CPT1B, CREG1, CTSS, CYBB, CYCS, DGKB, DNAAF19, DNAH12, DNAH5, DNAH6, DNAJB13, DRC8, EIF2S2, ENKUR, ENO4, F5, FABP4, FCAR, FCGR2B, FGB, FGF23, FLACC1, FTH1, FZD3, GCG, GIP, GJB1, GK, GLUD1, GMFG, GPNMB, GPR21, GPX2, GRN, HEMK2, HINT1, HK3, HLA-DQA1, HOXA10, IFNAR2, IGSF6, IL18R1, IL33R, ITGAM, KLRD1, KRIT1, LIPT2, LPAR4, LRRC23, MAFB, MAN2B2, MAPK15, MBNL3, MEPE, MGST1, MMP13, MMP9, MPZL2, MSR1, MT1E, MT3, MUC6, MYB, MYBPC2, MYL10, NCMAP, NEK10, NEK11, NFYB, NME9, NPPA, NUDT8, NUP62, PAGE4, PCDH20, PHETA1, PKHD1L1, PLA2G10, PLA2R1, PLEKHB1, POMC, POPDC3, PPIL6, PPP1R36, PRRG4, PSPH, PTPRN, RAB39B, RAB3C, RHCG, RHOV, RNASE12, ROPN1B, ROPN1L, ROS1, RPL22L1, RPL23, RPL36A, RPL39, RPN1, RPS3A, RPS6, RPS6KC1, RSPH4A, RTP1, S100A1, S100A12, S100A2, S100A8, S100A9, S100B, S100G, S100Z, SAA1, SCN4B, SDHD, SEC61B, SELPLG, SENP6, SENP8, SERPINA12, SERPINB1, SGPL1, SIRT4, SLC11A1, SLC13A5, SLC16A12, SLC17A5, SLC19A2, SLC30A1, SLC36A1, SLC39A8, SLC3A1, SLC7A8, SLCO5A1, SPAG16, SPATA18, SPDEF, SPMIP6, SPP1, SST, STC2, STK33, SULT1C4, SYK, TAC3, TBXAS1, TESC, TFEC, TFF3, TLR8, TMEM116, TMEM126B, TMEM128, TMPRSS11E, TMSB15A, TMSB4X, TMT1A, TNFAIP6, TNFRSF18, TOX, TREM2, TSNAX, UPK1B, VCPKMT, VN1R4, VNN1, VNN2, WDR49, WFDC2, WFIKKN2, WNT2, ZBBX, ZC2HC1B, ZNF211, ZNF416, ZNF529, ZNF684, ZNF770
Column: srep39398-s8.xls-UpGene2GO-SubjectSymbol
Caption: Supplementary Table S8

Genes (397): A4GALT, ABCD1, ABHD1, ACMSD, ACRV1, ACSBG1, ADAM22, ADAMTS4, ADAMTSL2, ADCYAP1R1, ADGRB2, ADGRB3, AKAP5, ALDOB, ALOX12, AMH, ANGPT2, APOA2, APOL5, ARID3C, ASB3, ASB4, ASGR1, ASIC3, ASPNAT, ASS1, AWAT1, B3GAT1, B4GALNT2, BAAT, BARHL1, BDNF, BHLHE22, BPIFB6, BST1, CA5A, CABP2, CACNA1G, CACNB2, CADM2, CALCA, CALHM3, CALY, CAPN6, CASP14, CBX8, CCDC136, CCL17, CCND1, CCR7, CD28, CD84, CD96, CDC42BPG, CDC45, CDH20, CDH9, CDK18, CERS3, CETN1, CFLAR, CHAC1, CHGA, CHRNA2, CHRNA3, CHST2, CITED4, CLEC19A, CLEC1B, CLEC6A, CNMD, CNN1, CNTN4, COL13A1, COL27A1, COL9A3, COLEC11, COLQ, CRH, CRISP1, CRNN, CRYAA, CSRNP1, CST6, CTCFL, CTNND2, CWF19L1, CXCL9, CYP17A1, CYP1A1, DAO, DAXX, DBN1, DCAKD, DES, DHODH, DIPK1C, DIRAS1, DNAJB1, DNAJB5, DNASE1L3, DPEP2, DPP10, DPP6, DRAXIN, DUSP16, DUSP2, DUSP9, EDDM3B, EFNA2, EFS, EGR1, EGR2, ELN, ELSPBP1, EME2, EMID1, ERF, ERMAP, FABP7, FAIM2, FAM163A, FBXL19, FCGR1A, FCRL3, FCRL6, FCRLA, FGF16, FHIT, FMO1, FMR1NB, FOS, FOSB, FOXA3, FOXB1, FOXO4, FOXS1, FST, FUCA2, GBGT1, GBX2, GCNT7, GDPD2, GFAP, GFRA3, GIMAP6, GLI1, GOLT1A, GPR26, GPSM1, GRAMD2A, GREM1, GRIK3, GRIP1, GRP, GSTA1, HAO2, HBZ, HDGF, HEMK1, HERC6, HMGCS2, HOXD3, HRH2, HS3ST2, HSD17B1, HSPA1A, HSPA6, HTR4, IDO1, IER2, IFI6, IFIT1, IHH, IL17RB, IL21, IL22RA1, IL38, IL6, ING1, INHBA, INHBB, ITGBL1, JPH2, JPH4, JUND, KCNC2, KCNC4, KCNE5, KCNIP1, KCNK16, KCNQ4, KIF7, KLK11, KLK13, KLK6, KMT5C, KRT222, KRT24, KRT71, KRT77, KRTAP1-1, LARGE2, LGALS4, LGALS7B, LIN28A, LIPG, LIPN, LMOD1, LMOD3, LTB4R, LY6E, LY6G5B, LY86, MAB21L2, MAP7D2, MAPK8IP1, MARVELD1, MDFI, MESP2, METRN, MFAP3L, MGARP, MGAT4C, MGLL, MOBP, MPPED1, MPZ, MRGPRF, MS4A14, MX1, MX2, MYCN, MYH15, MYL4, NCCRP1, NECAB3, NEFM, NEGR1, NELFA, NELL1, NEUROD4, NGFR, NIPAL1, NKAIN1, NOC4L, NOX1, NPM2, NPPC, NPTX2, NR1I2, NR4A1, NR4A3, NRBP2, NRK, NTS, OAS2, ODAM, ONECUT1, OPN4, OSM, OTOP3, OTOR, OTOS, OTX2, PALM, PAX5, PDE4B, PDZK1, PELP1, PEX5L, PGF, PHACTR3, PHGDH, PKNOX2, PLA2G4B, PLA2G5, PMFBP1, PNMT, PODXL2, POFUT1, POPDC2, POU2F3, POU3F2, PPP1R15A, PPP1R1B, PPP1R26, PPP2R5B, PROP1, PRRT2, PRSS16, PRSS50, PTGIR, PTP4A3, PTPN3, PYY, RAB35, RAX, RBP2, RCOR2, RESP18, RET, RHOF, RIPPLY1, RLN3, RNF112, RSAD2, RSPO4, RTBDN, RTP4, SCN10A, SEMA3B, SFTPB, SH2D1B, SH2D4A, SHB, SHISA3, SHISA6, SIK1, SIX3, SKOR1, SLC26A3, SLC26A5, SLC26A9, SLC35G1, SLC38A11, SLC38A5, SLC4A3, SLC6A17, SLC6A20, SLC9A5, SLCO1A2, SNAPC4, SOCS3, SOST, SOX9, SPATA3, SPP2, SPRR1B, STON2, STX1B, STYK1, SULT1C2, SURF6, SV2A, SYCE3, SYK, SYNM, SYT15, SYT2, TCEAL7, TDP2, TECTB, TENM2, TEP1, TFAP2D, TFF2, TLE2, TLL2, TLX1, TMCO5A, TMEM106A, TMEM139, TMEM154, TMEM229B, TMEM233, TMEM247, TMEM252, TMEM35B, TMPRSS4, TNFRSF17, TNNI3, TNP1, TNP2, TPPP, TRIB2, TRIM40, TSHB, TSPAN17, TSPAN33, TTYH1, TUB, U2AF2, UCN2, UHRF1, VGF, VGLL3, WNT5B, YBX2, YPEL4, ZDHHC7, ZIC5, ZNF217, ZNF33B, ZNF366, ZNF385D, ZNF467
Column: srep39398-s5.xls-DownGene2GO-QueryID; srep39398-s5.xls-DownGO2Gene-QueryID
Caption: Supplementary Table S5

Genes (398): A4GALT, ABCD1, ABHD1, ACMSD, ACRV1, ACSBG1, ADAM22, ADAMTS4, ADAMTSL2, ADCYAP1R1, ADGRB2, ADGRB3, AKAP5, ALDOB, ALOX12, AMH, ANGPT2, APOA2, APOL5, ARID3C, ASB3, ASB4, ASGR1, ASIC3, ASPNAT, ASS1, AWAT1, B3GAT1, B4GALNT2, BAAT, BARHL1, BDNF, BHLHE22, BPIFB6, BST1, CA5A, CABP2, CACNA1G, CACNB2, CADM2, CALCA, CALHM3, CALY, CAPN6, CASP14, CBX8, CCDC136, CCL17, CCND1, CCR7, CD28, CD84, CD96, CDC42BPG, CDC45, CDH20, CDH9, CDK18, CERS3, CETN1, CFLAR, CHAC1, CHGA, CHRNA2, CHRNA3, CHST2, CITED4, CLEC19A, CLEC1B, CLEC6A, CNMD, CNN1, CNTN4, COL13A1, COL27A1, COL9A3, COLEC11, COLQ, CRH, CRISP1, CRISP3, CRNN, CRYAA, CSRNP1, CST6, CTCFL, CTNND2, CWF19L1, CXCL9, CYP17A1, CYP1A1, DAO, DAXX, DBN1, DCAKD, DES, DHODH, DIPK1C, DIRAS1, DNAJB1, DNAJB5, DNASE1L3, DPEP2, DPP10, DPP6, DRAXIN, DUSP16, DUSP2, DUSP9, EDDM3B, EFNA2, EFS, EGR1, EGR2, ELN, ELSPBP1, EME2, EMID1, ERF, ERMAP, FABP7, FAIM2, FAM163A, FBXL19, FCGR1A, FCRL3, FCRL6, FCRLA, FGF16, FHIT, FMO1, FMR1NB, FOS, FOSB, FOXA3, FOXB1, FOXO4, FOXS1, FST, FUCA2, GADD45G, GBGT1, GBX2, GCNT7, GDPD2, GFAP, GFRA3, GIMAP6, GLI1, GOLT1A, GPR26, GPSM1, GRAMD2A, GREM1, GRIK3, GRIP1, GRP, GSTA1, HAO2, HBZ, HDGF, HEMK1, HERC6, HMGCS2, HOXD3, HRH2, HS3ST2, HSD17B1, HSPA6, HTR4, IDO1, IER2, IFI6, IFIT1, IHH, IL17RB, IL21, IL22RA1, IL38, IL6, ING1, INHBA, INHBB, ITGBL1, JPH2, JPH4, JUND, KCNC2, KCNC4, KCNE5, KCNIP1, KCNK16, KCNQ4, KIF7, KLK11, KLK13, KLK6, KMT5C, KRT222, KRT24, KRT71, KRT77, KRTAP1-1, LARGE2, LGALS4, LGALS7B, LIN28A, LIPG, LIPN, LMOD1, LMOD3, LTB4R, LY6E, LY6G5B, LY86, MAB21L2, MAP7D2, MAPK8IP1, MARVELD1, MDFI, MESP2, METRN, MFAP3L, MGARP, MGAT4C, MGLL, MOBP, MPPED1, MPZ, MRGPRF, MS4A14, MX1, MX2, MYCN, MYH15, MYL4, NCCRP1, NECAB3, NEFM, NEGR1, NELFA, NELL1, NEUROD4, NGFR, NIPAL1, NKAIN1, NOC4L, NOX1, NPM2, NPPC, NPTX2, NR1I2, NR4A1, NR4A3, NRBP2, NRK, NTS, OAS2, ODAM, ONECUT1, OPN4, OSM, OTOP3, OTOR, OTOS, OTX2, PALM, PAX5, PDE4B, PDZK1, PELP1, PEX5L, PGF, PHACTR3, PHGDH, PKNOX2, PLA2G4B, PLA2G5, PMFBP1, PNMT, PODXL2, POFUT1, POPDC2, POU2F3, POU3F2, PPP1R15A, PPP1R1B, PPP1R26, PPP2R5B, PROP1, PRRT2, PRSS16, PRSS50, PTGIR, PTP4A3, PTPN3, PYY, RAB35, RAX, RBP2, RCOR2, RESP18, RET, RHOF, RIPPLY1, RLN3, RNF112, RSAD2, RSPO4, RTBDN, RTP4, SCN10A, SEMA3B, SFTPB, SH2D1B, SH2D4A, SHB, SHISA3, SHISA6, SIK1, SIX3, SKOR1, SLC26A3, SLC26A5, SLC26A9, SLC35G1, SLC38A11, SLC38A5, SLC4A3, SLC6A17, SLC6A20, SLC9A5, SLCO1A2, SNAPC4, SOCS3, SOST, SOX9, SPATA3, SPP2, SPRR1B, STON2, STX1B, STYK1, SULT1C2, SURF6, SV2A, SYCE3, SYK, SYNM, SYT15, SYT2, TCEAL7, TDP2, TECTB, TENM2, TEP1, TFAP2D, TFF2, TLE2, TLL2, TLX1, TMCO5A, TMEM106A, TMEM139, TMEM154, TMEM229B, TMEM233, TMEM247, TMEM252, TMEM35B, TMPRSS4, TNFRSF17, TNNI3, TNP1, TNP2, TPPP, TRIB2, TRIM40, TSHB, TSPAN17, TSPAN33, TTYH1, TUB, U2AF2, UCN2, UHRF1, VGF, VGLL3, WNT5B, YBX2, YPEL4, ZDHHC7, ZIC5, ZNF217, ZNF33B, ZNF366, ZNF385D, ZNF467
Column: srep39398-s5.xls-DownGene2GO-QuerySymbol; srep39398-s5.xls-DownGO2Gene-Symbol
Caption: Supplementary Table S5

Genes (526): A4GALT, AADAT, ABCC4, ABCD1, ABHD1, ACMSD, ACRV1, ACSBG1, ACTA2, ADAM22, ADAMTS4, ADAMTSL2, ADCYAP1R1, ADGRB2, ADGRB3, AKAP5, AKR1C3, AKR1C4, ALDOB, ALOX12, AMH, ANGPT2, APOA2, APOL3, APOL5, ARID3C, ASB4, ASGR1, ASIC3, ASPNAT, ASS1, AWAT1, B3GAT1, B4GALNT2, BAAT, BARHL1, BDNF, BHLHE22, BPIFB6, BRD3, BSPH1, BST1, BST2, BTN3A3, C9orf57, CA5A, CABP2, CACNA1G, CACNB2, CADM2, CALCA, CALHM3, CALY, CAPN6, CASP14, CBX8, CCDC136, CCL17, CCL3L3, CCND1, CCR7, CD1B, CD28, CD300LB, CD84, CD96, CDC42BPG, CDC45, CDH20, CDH9, CDK18, CERS3, CETN1, CFLAR, CHAC1, CHGA, CHIA, CHRNA2, CHRNA3, CHST2, CIRSR, CITED4, CLCF1, CLEC19A, CLEC1B, CLEC6A, CNMD, CNN1, CNTN4, COL13A1, COL27A1, COL9A3, COLEC11, COLQ, COX6B2, CP, CRH, CRISP1, CRISP2, CRNN, CRYAA, CSNK1A1, CSRNP1, CST6, CTCFL, CTNND2, CTSG, CWF19L1, CXCL9, CYCS, CYP17A1, CYP1A1, CYP3A4, CYP4A11, D2HGDH, DAO, DAXX, DBN1, DCAKD, DES, DHODH, DIPK1C, DIRAS1, DNAJB1, DNAJB5, DNASE1L3, DPEP2, DPP10, DPP6, DRAXIN, DUSP16, DUSP2, DUSP9, EDDM3B, EEF1B2, EFNA2, EFS, EGR1, EGR2, ELSPBP1, EME2, EMID1, EN1, ERF, ERG28, ERMAP, FABP5, FABP7, FAIM2, FAM163A, FBXL19, FCGR1A, FCRL3, FCRL6, FCRLA, FFAR3, FGF16, FGG, FHIT, FMO1, FMR1NB, FOS, FOSB, FOXA3, FOXB1, FOXO4, FOXS1, FREY1, FST, FUCA2, GADD45G, GATD1, GBGT1, GBP4, GBX2, GCNT7, GDPD2, GFAP, GFRA3, GIMAP6, GLI1, GOLT1A, GPR26, GPR75, GPSM1, GRAMD2A, GREM1, GRIK3, GRIP1, GRP, GSTA1, GSTM1, GSX2, H2AJ, H2BW1, HAO2, HBE1, HBZ, HDGF, HEMK1, HERC6, HMGCS2, HMGN1, HOXD3, HRNR, HS3ST2, HSD17B1, HSPA1A, HSPA6, HTR2C, HTR3C, HTR4, IDO1, IER2, IFI6, IFIT1, IFNA14, IFNB1, IFNW1, IHH, IL17RB, IL21, IL22RA1, IL38, IL6, ING1, INHBA, INHBB, ISG15, ITGBL1, IVL, JPH2, JPH4, JUN, JUND, KCNC2, KCNC4, KCNE5, KCNIP1, KCNK16, KCNQ4, KIF7, KIR2DL4, KIR3DL1, KLK11, KLK13, KLK6, KMT5C, KRT222, KRT24, KRT28, KRT71, KRT77, KRTAP1-1, KRTAP10-3, KRTAP10-7, LARGE2, LCN15, LDLR, LGALS4, LGALS7B, LIN28A, LIPG, LIPN, LMOD1, LMOD3, LOC100996750, LTB4R, LY6E, LY6G5B, LY86, M1AP, MAB21L2, MAGEA10, MAGEA8, MAP7D2, MAPK8IP1, MARK2, MARVELD1, MBL2, MDFI, MESP2, METRN, MFAP3L, MGARP, MGAT4C, MGLL, MOBP, MPPED1, MPZ, MRGPRF, MS4A14, MTHFS, MUCL3, MX1, MX2, MYCN, MYH15, MYH2, MYL4, NAP1L1, NCCRP1, NECAB3, NEFM, NEGR1, NELFA, NELFCD, NELL1, NEUROD4, NGFR, NIPAL1, NKAIN1, NOC4L, NOS1, NOX1, NPM1, NPM2, NPPC, NPTX2, NR1I2, NR4A1, NR4A3, NRBP2, NRK, NTS, NUCLEOLIN, OAS3, ODAM, ONECUT1, OPN4, OR10G9, OR10H4, OR14A16, OR1B1, OR1J4, OR2A5, OR2B3, OR2T12, OR2T29, OR2V2, OR4E2, OR51D1, OR51F2, OR51G2, OR51M1, OR52H1, OR52R1, OR5AP2, OR5AR1, OR5V1, OR6C76, OR6N2, OR7A10, OR7A17, OR7E24, OR8D4, OR8H2, OR8H3, ORM1, OSM, OSTN, OTOP3, OTOR, OTOS, OTX2, PAEP, PALM, PAX5, PCDH11X, PDE4B, PDZK1, PELP1, PEX5L, PGA3, PGA4, PGA5, PGF, PHACTR3, PHGDH, PIP, PITX1, PKNOX2, PLA2G4B, PLA2G5, PMFBP1, PNMT, PODXL2, POFUT1, POPDC2, POU2F3, POU3F2, PPP1R15A, PPP1R1B, PPP1R26, PPP2R5B, PROP1, PRRT2, PRSS16, PRSS50, PTGIR, PTP4A3, PTPN3, PYY, RAB35, RAX, RBP2, RCOR2, RESP18, RET, RHOF, RIPPLY1, RIPPLY3, RLIM, RLN3, RNF112, RNPS1, RPL31, RPL7L1, RPUSD1, RSAD2, RSPO4, RTBDN, RTP4, RUFY1, SCN10A, SEMA3B, SFTPB, SFTPD, SH2D1B, SH2D4A, SHB, SHISA3, SHISA6, SIK1, SIX3, SKOR1, SLC17A3, SLC22A6, SLC26A3, SLC26A5, SLC26A9, SLC35G1, SLC38A11, SLC38A5, SLC4A3, SLC6A17, SLC6A20, SLC7A3, SLC7A5, SLC9A5, SLCO1A2, SNAPC4, SOCS3, SOST, SOX9, SPATA3, SPP2, SPRR1B, SSU72, STON2, STX1B, STYK1, SULT1C2, SURF6, SV2A, SYCE3, SYK, SYNM, SYT15, SYT2, TCEAL7, TDP2, TECTB, TENM2, TEP1, TFAP2D, TFF2, TFPI, TLE2, TLL2, TLX1, TMCO5A, TMEM106A, TMEM139, TMEM154, TMEM229B, TMEM233, TMEM247, TMEM252, TMEM35B, TMPRSS4, TMSB4X, TNFRSF17, TNNI3, TNP1, TNP2, TPPP, TRIB2, TRIM40, TSHB, TSPAN17, TSPAN33, TTYH1, TUB, TUSC2, U2AF2, UBD, UBTFL1, UCN2, UHRF1, VGF, VGLL3, WFIKKN2, WNT5B, YBX2, YPEL4, ZBTB47, ZDHHC7, ZIC5, ZMYND19, ZNF217, ZNF30, ZNF33B, ZNF366, ZNF385D, ZNF467
Column: srep39398-s5.xls-DownGene2GO-SubjectSymbol
Caption: Supplementary Table S5

Genes (208): ABCA9, ACSL6, ADAM28, ADAMTS14, ADAMTS9, ADGB, ADGRE1, AK7, AMY2B, ANKRD37, ANO4, AOAH, ARL16, ASPA, BBOX1, BMX, C5AR1, CA1, CALCB, CAPS, CAPSL, CCDC39, CCL28, CD37, CD84, CDA, CDH6, CDS1, CER1, CFAP263, CFAP52, CLEC4E, CLEC7A, CLTRN, COMMD6, CP, CPT1B, CREG1, CTSS, CYBB, DAW1, DCAF10, DDIT4L, DGKB, DNAAF19, DNAH12, DNAH5, DNAH6, DNAJB13, DNAJC5B, DRC3, ENKUR, ENO4, F5, FABP4, FGB, FGF23, FGL1, FLACC1, FTH1, GCG, GIP, GJB1, GK, GMFG, GPNMB, GPR21, GPX2, GRN, HINT1, HK3, HOXA10, IBSP, IFNAR2, IGSF6, IL18R1, IL33R, ITGAM, ITLN2, KNCN, KRIT1, LAT2, LIPT2, LPAR4, LRRC23, LYNX1, LYRM7, MAPK15, MBNL3, MEPE, MGST1, MILR1, MMP13, MMP9, MPZL2, MREG, MS4A7, MSR1, MT1A, MT3, MUC6, MYB, MYBPC2, MYL10, NCMAP, NEK11, NFYB, NME9, NPPA, NUDT8, ODAD4, PACRG, PCDH20, PCNX3, PERP, PKHD1L1, PLA2G10, PLA2R1, PLEKHB1, POMC, POPDC3, PRLH, PRRG4, PSPH, PTPRN, RAB39B, RAB3C, RARRES1, RHCG, RHOV, RNASE12, ROPN1L, ROS1, RPL39, RPS3A, RPS6KC1, RSPH4A, RTP1, S100A1, S100A12, S100A2, S100A8, S100B, S100G, SAA1, SACK1D, SCN4B, SELPLG, SERPINB1, SERTM1, SGPL1, SHISA8, SIRT4, SLC11A1, SLC13A5, SLC16A12, SLC17A5, SLC19A2, SLC30A1, SLC36A1, SLC39A8, SLC3A1, SLC44A4, SLCO5A1, SPAG16, SPAG6, SPATA18, SPDEF, SPP1, SST, STC2, STK33, STPG1, SYCP2L, SYK, TAC3, TAFA2, TBXAS1, TEKT3, TESC, TFEC, TFF3, TLR8, TMEM116, TMEM126B, TMEM128, TMEM144, TMEM161A, TMEM17, TMEM212, TMSB15B, TNFRSF13C, TNFRSF18, TOX, TREM2, TSNAX, TSNAXIP1, TSPAN1, UPK1B, VCPKMT, VNN1, VNN2, WFDC2, WNT2, ZBBX, ZNF529, ZNF684, ZNF770
Column: srep39398-s5.xls-UpGene2GO-QueryID; srep39398-s5.xls-UpGene2GO-QuerySymbol; srep39398-s5.xls-UpGO2Gene-QueryID; srep39398-s5.xls-UpGO2Gene-Symbol
Caption: Supplementary Table S5

Genes (268): ABCA9, ABCC1, ACKR4, ACSL6, ACSM1, ADAM28, ADAMTS14, ADAMTS9, ADGB, ADGRE1, AK7, AKR1C1, AMY2B, ANKRD37, ANO4, AOAH, APBB1IP, ARL16, ART5, ASPA, ATP5MF, AZGP1, BBOX1, BMX, BSPH1, C19orf18, C1orf185, C3, C4BPA, C5AR1, CALCB, CAPS, CAPSL, CBR4, CCDC39, CCL28, CD36, CD37, CD84, CDA, CDH6, CDS1, CER1, CETN1, CFAP263, CFAP52, CHRAC1, CIMAP3, CLCA1, CLEC12A, CLEC2D, CLEC4E, CLEC7A, CLIC6, CLTRN, COMMD6, COX7B2, CP, CPT1B, CREG1, CTSS, CYBB, CYCS, DAW1, DCAF10, DDIT4L, DEFB103A, DGKB, DNAAF19, DNAH12, DNAH5, DNAH6, DNAJB13, DNAJC5B, DRC3, EIF2S2, ENKUR, ENO4, F5, FABP4, FCAR, FCGR2B, FGB, FGF23, FGL1, FLACC1, FTH1, FZD3, GCG, GIP, GJB1, GK, GLUD1, GMFG, GPNMB, GPR21, GPX2, GRN, HEMK2, HINT1, HK3, HLA-DQA1, HOXA10, IBSP, IFNAR2, IGSF6, IL18R1, IL33R, ITGAM, ITLN2, KLRD1, KNCN, KRIT1, LIPT2, LPAR4, LRFN5, LRRC23, LYNX1, LYRM7, MAFB, MAN2B2, MAPK15, MBNL3, MEPE, MGST1, MILR1, MMP13, MMP9, MPZL2, MREG, MS4A7, MSR1, MT1E, MT3, MUC6, MYB, MYBPC2, MYL10, NCMAP, NEK11, NFYB, NME9, NPPA, NUDT8, NUP62, ODAD4, PACRG, PAGE4, PCDH20, PCNX3, PERP, PHETA1, PKHD1L1, PLA2G10, PLA2R1, PLEKHB1, POMC, POPDC3, PRRG4, PSPH, PTPRN, RAB39B, RAB3C, RARRES1, RHCG, RHOV, RNASE12, ROPN1B, ROPN1L, ROS1, RPL22L1, RPL23, RPL36A, RPL39, RPN1, RPS3A, RPS6, RPS6KC1, RSPH4A, RTP1, S100A1, S100A12, S100A2, S100A8, S100A9, S100B, S100G, SAA1, SACK1D, SCN4B, SDHD, SEC61B, SELPLG, SENP6, SERPINA12, SERPINB1, SERTM1, SGPL1, SHISA8, SIRT4, SLC11A1, SLC13A5, SLC16A12, SLC17A5, SLC19A2, SLC30A1, SLC36A1, SLC39A8, SLC3A1, SLC44A4, SLC7A8, SLCO5A1, SPA17, SPAG16, SPAG6, SPATA18, SPDEF, SPMIP6, SPP1, SST, STC2, STK33, STPG1, SULT1C4, SYCP2L, SYK, TAC3, TAFA2, TBXAS1, TEKT1, TEKT3, TESC, TFEC, TFF3, TLR8, TM9SF2, TMEM116, TMEM126B, TMEM128, TMEM144, TMEM161A, TMEM17, TMEM212, TMPRSS11E, TMSB15A, TMSB4X, TMT1A, TNFRSF13C, TNFRSF18, TOX, TREM2, TSNAX, TSNAXIP1, TSPAN1, UPK1B, VCPKMT, VN1R4, VNN1, VNN2, WFDC2, WFIKKN2, WNT2, ZBBX, ZNF211, ZNF416, ZNF529, ZNF684, ZNF770
Column: srep39398-s5.xls-UpGene2GO-SubjectSymbol
Caption: Supplementary Table S5

Genes (85): ABCG5, ACTL7A, ADCY1, AGFG2, AKAP8L, ALDH5A1, AMPD1, AMZ1, ANAPC16, ANXA10, APOB, CACYBP, CHRNA4, CLIP2, COA8, COL13A1, COL22A1, COMMD9, COPS5, DBX1, DCST1, DDX49, DESI2, DLEC1, DLX1, DYNLL2, EFNB1, EPS8, EXOC3L2, FAM170A, FCRL4, FSCN3, FSHB, GABRQ, GIMD1, GNPDA1, GRIN3B, HAPLN2, HCN3, HRH3, IGSF9B, INSYN2B, IQCF2, KREMEN2, LAPTM4A, LENG9, LINGO3, LSS, MED21, MLNR, MMP20, MOG, MSGN1, MUSTN1, MYOM2, OC90, PAFAH1B3, PELP1, PEX5L, PHYHD1, PIPOX, PROM2, PSMC3IP, RTL1, SLC17A1, SLC39A12, SLC7A13, SLCO1A2, SMARCD2, SMYD1, SPATC1, STEAP2, SV2A, TDO2, TEKT5, TLR9, TMC3, TMEM64, TP63, TPH1, TRIM71, TSPYL2, UNC13A, XTBD1, ZBED2
Column: srep39398-s12.xls-Table_S4_Trans-target_genes_of-Gene_id; srep39398-s12.xls-Table_S4_Trans-target_genes_of-Gene
Caption: Supplementary Table S12

Genes (240): ABCA10, ACAP1, ACIN1, ADAM33, ADAMTS4, ADGRB3, ADM, ADRA1B, AK5, AKAP7, AKR1E2, APBB3, APOL5, ARID3C, ASB4, ASIC3, ASIP, ASPNAT, BAMBI, BHLHE22, BPIFB6, C1QTNF2, CA4, CA5A, CABP1, CABP2, CALY, CAMK2N1, CAPN6, CARD11, CASP14, CCDC28B, CCL17, CCL7, CCNB1IP1, CCND1, CD19, CD28, CDC26, CDC42BPG, CDC42EP2, CDH19, CDH7, CDH9, CDK3, CHL1, CITED4, CLEC11A, CLEC14A, CLEC19A, CLEC1B, CLPSL2, COL13A1, COL27A1, COLEC11, CRH, CRNN, CRYAA, CRYM, CSGALNACT1, CSN1S1, CST6, CTHRC1, CWF19L1, CXCL14, CXCL9, DDRGK1, DIPK1C, DIRAS2, DPP10, DPYS, DUSP22, DUSP9, DYNLL2, EDDM3B, EEF1AKMT3, EFNA2, EGFL7, EGR1, EME2, EOMES, EPDR1, ERF, FABP7, FAM50A, FBXL19, FCGR1A, FOS, FOXO4, FOXR1, FRAT2, FRMD3, GAR1, GBP5, GCG, GDPD3, GLI1, GNB3, GSTA1, GTPBP3, GTSF1, HBEGF, HBZ, HDGF, HERC6, HNRNPH3, HNRNPR, HOXC9, HS3ST2, IDO1, IER3, IFFO1, IFI6, IFIT1, IFIT3, IL21, IL22RA1, IL27, KIF1A, KIF7, KMT5C, KRT222, KRT71, LARP7, LGALS4, LGALS7B, LGI3, LIPG, LIPN, LMOD1, MATN3, MESP2, MIA, MKX, MNS1, MOS, MPZ, MRPL19, MSRB1, MT-ND6, MTSS2, MX1, NASP, NAT10, NECAB3, NELFA, NELL1, NEUROG2, NIPAL1, NPM2, NPPC, NPTX2, NR1H4, NR4A1, NR4A2, NR4A3, NRBP2, OAS2, OSBPL7, OSM, P2RY1, P2RY13, PAX5, PELP1, PES1, PGF, PHACTR3, PLA2G4B, PLAG1, PLEKHG4, PLP1, PODXL2, POLR3G, PPBP, PPFIA4, PPP1R17, PROCA1, PROP1, PRPS1, PSMC3IP, RAB15, RAB35, RAX, RCOR2, RFX5, RIGI, RLN3, RND1, RNF112, RSAD2, RSPO2, S1PR5, SELL, SFRP4, SHOX2, SKA2, SKOR1, SLC26A3, SLC7A11, SLC9A5, SNCA, SNRNP35, SNRPD1, SOX10, SOX11, SPRR1B, STON2, STX1B, SURF6, SYNM, SYTL5, TBX22, TCAP, TCHP, TEAD3, TEP1, TEX14, THUMPD1, TLE2, TMEM190, TMPRSS4, TNFSF10, TNP1, TREM1, TRMT61B, TSHB, TSKS, TSPAN17, TSPYL2, UBXN1, UCN2, UXS1, WDR46, XPC, ZBP1, ZBTB4, ZCWPW1, ZNF19, ZNF500, ZP3
Column: srep39398-s10.xls-DownGene2GO-QueryID; srep39398-s10.xls-DownGene2GO-QuerySymbol; srep39398-s10.xls-DownGO2Gene-QueryID; srep39398-s10.xls-DownGO2Gene-Symbol
Caption: Supplementary Table S10

Genes (305): AADAT, ABCA10, ABCC4, ACAP1, ACIN1, ADAM33, ADAMTS4, ADGRB3, ADM, ADRA1B, AFP, AIMP1, AK5, AKAP7, AKR1E2, APBB3, APOL3, APOL5, ARID3C, ASB4, ASIC3, ASIP, ASPNAT, BAMBI, BHLHE22, BPIFB6, BST2, C1QTNF2, CA4, CA5A, CABP1, CABP2, CALY, CAMK2N1, CAPN6, CARD11, CASP14, CCDC28B, CCL17, CCL3L3, CCN1, CCNB1IP1, CCND1, CD19, CD28, CDC26, CDC42BPG, CDC42EP2, CDH19, CDH7, CDH9, CDK3, CFC1, CHL1, CISD1, CITED4, CLCF1, CLEC11A, CLEC14A, CLEC19A, CLEC1B, CLPSL2, COL13A1, COL27A1, COLEC11, CRH, CRNN, CRYAA, CRYM, CSGALNACT1, CSN1S1, CST6, CTHRC1, CTRB1, CWF19L1, CXCL14, CXCL9, DBI, DDRGK1, DDX11, DENR, DIPK1C, DIRAS2, DPP10, DPYS, DUSP22, DUSP9, DYNLL2, EDDM3B, EEF1AKMT3, EFNA2, EGFL7, EGR1, EME2, EOMES, EPDR1, ERF, FABP7, FAM50A, FAU, FBXL19, FCGR1A, FOS, FOXO4, FOXR1, FRAT2, FRMD3, GAR1, GBP4, GBP5, GBP6, GCG, GDPD3, GIMAP7, GLI1, GNB3, GSDMC, GSTA1, GSTM1, GTPBP3, GTSF1, GUCA2A, GZMB, H1-8, H2BC1, HBE1, HBEGF, HBZ, HDGF, HERC6, HNRNPH3, HNRNPR, HOXC9, HS3ST2, IDO1, IER3, IFFO1, IFI16, IFI6, IFIT1, IFIT3, IL21, IL22RA1, IL27, ISG15, KIF1A, KIF7, KLF2, KMT5C, KRT222, KRT28, KRT71, LARP7, LGALS4, LGALS7B, LGI3, LIPG, LIPN, LMOD1, MAGEA8, MATN3, MESP2, MIA, MKX, MNS1, MOS, MPZ, MRPL19, MSRB1, MT-ND6, MTHFS, MTSS2, MX1, NAP1L1, NASP, NAT10, NECAB3, NELFA, NELL1, NEUROG2, NIPAL1, NPM1, NPM2, NPPC, NPTX2, NR1H4, NR4A1, NR4A2, NR4A3, NRBP2, OAS3, OR10AD1, OR14A16, OR1J4, OR2T12, OR2V2, OR4E2, OR51D1, OR51F2, OR51G2, OR51M1, OR5AP2, OR6N2, OR8D4, ORM1, OSBPL7, OSM, P2RY1, P2RY13, PAX5, PELP1, PENK, PES1, PGA3, PGA4, PGF, PHACTR3, PLA2G4B, PLAAT3, PLAG1, PLEKHG4, PLP1, PODXL2, POLR3G, PPBP, PPFIA2, PPP1R17, PROCA1, PROP1, PRPS1, PSMC3IP, RAB15, RAB35, RAX, RBBP5, RBMX2, RCOR2, RFX5, RIGI, RLN3, RND1, RNF112, RPL31, RPS3A, RSAD2, RSPO2, RUFY1, S1PR5, SELL, SET, SFRP4, SFTPD, SHOX2, SKA2, SKOR1, SLC26A3, SLC7A11, SLC7A3, SLC7A5, SLC9A5, SNCA, SNRNP35, SNRPD1, SOX10, SOX11, SPRR1B, STON2, STX1B, SURF6, SYNM, SYTL5, TBX22, TCAP, TCHP, TEAD3, TEP1, TEX14, THUMPD1, TLE2, TMEM190, TMPRSS4, TMSB4X, TNFSF10, TNP1, TREM1, TRMT61B, TSHB, TSKS, TSPAN17, TSPYL2, UBD, UBXN1, UCN2, UXS1, WDR46, XPC, ZBP1, ZBTB4, ZCWPW1, ZFYVE28, ZNF134, ZNF19, ZNF500, ZNF778, ZP3
Column: srep39398-s10.xls-DownGene2GO-SubjectSymbol
Caption: Supplementary Table S10

Genes (267): ADAMTS14, ADAMTS5, ADCY7, ADGRE1, AGR3, AHSP, AK8, ALOX5, AMDHD2, ANKH, AOAH, APOBEC4, AQP4, AQP5, AQP9, ARHGEF38, ARL11, ARL4C, ARL5C, ASCL3, BBOX1, BHMT, BPIFB1, C5AR1, CA1, CA3, CA8, CAPS, CAPS2, CAPSL, CBLC, CCL26, CCNA1, CCR9, CD1A, CDA, CDH6, CDKN2B, CDS1, CDSN, CELA1, CELSR2, CFAP52, CIMAP1B, CLDN7, CLEC4E, CLEC7A, CLN5, CLPS, CLTRN, CLXN, CMIP, COL4A1, COL4A2, COLGALT2, COMMD6, CPT1B, CREG1, CRIP3, CRYGB, CSF2RB, CSTB, CTLA4, CYB561, DNAH5, DNAH6, DNAJB13, DNALI1, DUSP29, EDN2, EFCAB11, EFHC1, EHF, ENKUR, ENO4, ENPP4, ENTPD3, F2RL1, F5, FABP4, FDX2, FGF22, FMNL1, FN1, FOXRED2, GALNT6, GATA3, GDI1, GGPS1, GJB1, GK, GMNC, GPX1, GPX2, GRN, GTSF1L, HIPK2, HK2, HK3, HTR1F, IFI30, IFNAR2, IGSF5, IL18R1, IL20RB, IL33R, ITGAM, ITGAX, KATNAL2, KCNC1, KCNK3, KCNRG, KRT222, KRT5, KRT7, LAT2, LHB, LILRA6, LIMD1, LRRC23, MAK, MAL2, MAPK15, MBNL3, MCC, MCIDAS, MSR1, MT1E, MT3, MUC12, MUC6, MUSK, MYB, MYBPHL, MYH9, MYL10, NDP, NDST4, NEK11, NFAM1, NFYB, NMB, NME5, NME9, NMRK2, NSUN4, NSUN7, OLR1, OVGP1, P2RX2, PACSIN1, PAMR1, PCBD1, PIM2, PLA2G10, PLA2G1B, PLA2R1, PLCH1, PLEKHB1, PLEKHS1, POPDC1, POPDC3, PPP1R42, PRDM12, PRSS37, PTGER3, PTGFR, PTPA, PTPRN, QRFP, RAB25, RAB3IL1, RALGAPA2, RBP5, RETN, RHCG, RNASE12, RNF182, RNF32, ROPN1L, RPL39, RPS3A, RSPH4A, RTP1, RUNX3, S100A1, S100A12, S100A2, S100A5, S100B, SAXO4, SCTR, SELPLG, SERPINA1, SERPINB1, SERPINB5, SERPINE1, SGPL1, SIRPA, SKA2, SLC11A1, SLC16A12, SLC18A2, SLC20A2, SLC28A3, SLC2A5, SLC2A9, SLC38A12, SLC3A1, SLC43A2, SLC47A1, SLCO5A1, SNTN, SOD3, SOX4, SPATA18, SPDEF, SPDYA, SPI1, SPINK4, SPINT1, SPP1, SPRR3, SST, ST14, SYBU, SYK, SYNDIG1, TBXAS1, TFEC, TFF3, TGFB1, TGM3, TIAM1, TLR2, TMEM116, TMEM125, TMEM126B, TMPPE, TNFRSF18, TPD52L1, TPPP3, TREM2, TRH, TRIB1, TRIM9, TSNAX, TST, TTLL9, TUBAL3, UBE2U, UPK1B, UTS2, VDAC1, VGLL1, VSTM1, WDR49, WFDC2, WFS1, WNT2, XIRP1, XK, ZBBX, ZCCHC12, ZMYND10, ZMYND12, ZSWIM4
Column: srep39398-s10.xls-UpGene2GO-QueryID; srep39398-s10.xls-UpGene2GO-QuerySymbol; srep39398-s10.xls-UpGO2Gene-QueryID; srep39398-s10.xls-UpGO2Gene-Symbol
Caption: Supplementary Table S10

Genes (325): ACKR4, ADAMTS14, ADAMTS5, ADCY7, ADGRE1, AGR3, AHSP, AK8, ALOX5, AMDHD2, ANKH, AOAH, APOBEC4, AQP4, AQP5, AQP9, ARHGEF38, ARL11, ARL4C, ARL5C, ASCL3, AZGP1, BBOX1, BHMT, BPIFB1, BTN1A1, C1orf87, C22orf23, C4BPA, C5AR1, CA3, CA8, CAPS, CAPS2, CAPSL, CBLC, CBR4, CCL26, CCL3, CCNA1, CCR9, CCT4, CD1A, CD1E, CD209, CD300C, CD36, CDA, CDH6, CDKN2B, CDS1, CDSN, CELA1, CELSR2, CFAP52, CIMAP1B, CIMAP3, CLCA1, CLDN7, CLEC2D, CLEC4E, CLEC7A, CLN5, CLPS, CLTRN, CLXN, CMIP, CNTRL, COL4A1, COL4A2, COL8A1, COLGALT2, COMMD6, CPT1B, CREG1, CRIP3, CRYGB, CSF2RB, CSTB, CTLA4, CYB561, CYP26B1, DNAH5, DNAH6, DNAJB13, DNALI1, DUSP29, EDN2, EFCAB11, EFHC1, EHF, ENKUR, ENO4, ENPP4, ENTPD3, EPPIN, F2RL1, F5, FABP4, FCAR, FDX2, FGF22, FMNL2, FN1, FOXRED2, FXYD2, FZD3, GALNT6, GDI1, GGPS1, GJB1, GK, GLRX5, GMNC, GPX1, GPX2, GRN, GTSF1L, H1-6, H3-3B, HIPK2, HK2, HK3, HLA-DQA1, HPRT1, HTR1F, IFI30, IFNAR2, IGSF5, IL18R1, IL20RB, IL33R, ITGAM, ITGAX, KATNAL2, KCNC1, KCNK3, KCNRG, KRT222, KRT5, KRT7, LHB, LILRB3, LIMD1, LRRC23, MAFB, MAK, MAL2, MAPK15, MBNL3, MCC, MCIDAS, MIS12, MSR1, MT1E, MT2A, MT3, MUC12, MUC6, MUSK, MYB, MYBPHL, MYH9, MYL10, MYL9, NDP, NDST4, NEK11, NFAM1, NFYB, NMB, NME5, NME9, NMRK2, NSUN4, NSUN7, OCM, OLR1, OR10C1, OR2M2, OR4F3, OR52D1, OR5W2, OVGP1, P2RX2, PACSIN1, PAMR1, PCBD1, PCSK1, PIM2, PINLYP, PLA2G10, PLA2G1B, PLA2R1, PLCH1, PLEKHB1, PLEKHS1, POLR3F, POPDC1, POPDC3, POU3F4, PPM1A, PPP1R42, PRDM12, PRSS37, PTGFR, PTPA, PTPRN, QRFP, RAB25, RAB3IL1, RALGAPA2, RBP5, RETN, RHCG, RIMS2, RNASE12, RNASE6, RNF182, RNF32, ROPN1B, ROPN1L, RPL22L1, RPL23, RPL36A, RPL39, RPL7A, RPS3A, RPS6, RSPH4A, RTN1, RTP1, RUNX3, S100A1, S100A12, S100A2, S100A5, S100A9, S100B, SAXO4, SCTR, SEC61B, SELPLG, SENP6, SENP8, SERPINA1, SERPINA12, SERPINB1, SERPINB5, SERPINE1, SGPL1, SIRPA, SKA2, SLC11A1, SLC16A12, SLC18A2, SLC20A2, SLC28A3, SLC2A5, SLC2A9, SLC38A12, SLC3A1, SLC43A2, SLC47A1, SLC7A8, SLCO5A1, SNTN, SNU13, SOD3, SOX4, SPATA18, SPDEF, SPDYA, SPI1, SPINK4, SPINT1, SPMIP6, SPP1, SPRR3, SST, SSU72, ST14, SYBU, SYK, SYNDIG1, TBXAS1, TFEC, TFF3, TGFB1, TGM3, TIAM1, TLR2, TMEM116, TMEM125, TMEM126B, TMPPE, TNFRSF18, TPD52L1, TPPP3, TREM2, TRH, TRIB1, TRIM9, TSNAX, TST, TTLL9, TUBAL3, UBE2U, UPK1B, UTS2, VDAC1, VGLL1, VN1R4, VSTM1, WDR49, WFDC2, WFS1, WNT2, XIRP1, XK, ZBBX, ZCCHC18, ZMYND10, ZMYND12, ZSWIM4
Column: srep39398-s10.xls-UpGene2GO-SubjectSymbol
Caption: Supplementary Table S10

Genes (159): A1BG, ACMSD, ADAMTS5, AGR2, ALOX12, AMH, AQP4, AQP9, ARL11, ARL5C, ASCL3, BCL3, BHMT, BST1, CAV1, CBX8, CCL25, CCL27, CCR9, CD1A, CD84, CDH12, CDHR3, CDKN2B, CDKN3, CDSN, CLPS, CLSTN2, COL4A2, COLGALT2, CREB3L1, CREB5, CSRNP1, CTF1, CYB5A, DHCR7, DOCK3, EDN2, EGR2, ENTPD3, FABP4, FCER2, FCRL6, FGF22, FHIT, FLG2, FOSL1, FSTL3, FUCA2, GFI1B, GIMAP6, GJB4, GLIS2, GPRC5A, GREM1, GSTA1, GTSF1L, HCN2, HIPK2, HMGA1, HSD17B1, HSD17B14, HTRA3, IDO2, IGSF5, IHH, IL17RB, IL20RB, IL6, KATNAL2, KCNIP1, KCNRG, KLK13, KLRC2, KRT222, KRT5, KRT86, LRRC23, MAPK13, MAPK8IP1, MCIDAS, MED25, MGARP, MT1E, MTUS2, MUSK, MYL10, NAV2, NDST4, NEFM, NMRK2, NSUN4, PACSIN1, PCP4, PEX5L, PF4, PIM2, PLA2G1B, PLB1, PLEKHS1, PLPP7, POPDC1, POPDC2, POU6F2, PPARD, PRDM12, PRSS37, QRFP, RAPSN, RASAL1, REEP4, RETN, RHPN1, RIN3, RNASE1, ROPN1L, RUNX3, SERPINE1, SH2D1B, SH2D4A, SIPA1L3, SIRPA, SKA2, SLC25A22, SLC47A1, SNTN, SOD3, SPATA3, SPATA32, SPHK1, SPRR3, SRD5A2, STMN2, STX1B, TFF2, TFF3, THEM5, TIAM1, TIAM2, TIGIT, TLR2, TMEM125, TNNI3, TNP1, TRH, TRIM9, TTLL9, TUBAL3, ULBP3, USP2, VGLL1, VSTM1, WFS1, WNT5B, XIRP1, ZBED2, ZIM3, ZNF33B, ZSWIM4
Column: srep39398-s9.xls-DownGene2GO-QueryID; srep39398-s9.xls-DownGO2Gene-QueryID
Caption: Supplementary Table S9

Genes (160): A1BG, ACMSD, ADAMTS5, AGR2, ALOX12, AMH, AQP4, AQP9, ARL11, ARL5C, ASCL3, BCL3, BHMT, BST1, CAV1, CBX8, CCL25, CCL27, CCR9, CD1A, CD84, CDH12, CDHR3, CDKN2B, CDKN3, CDSN, CLPS, CLSTN2, COL4A2, COLGALT2, CREB3L1, CREB5, CSRNP1, CTF1, CYB5A, DHCR7, DOCK3, EDN2, EGR2, ENTPD3, FABP4, FCER2, FCRL6, FGF22, FHIT, FLG2, FOSL1, FSTL3, FUCA2, GADD45G, GFI1B, GIMAP6, GJB4, GLIS2, GPRC5A, GREM1, GSTA1, GTSF1L, HCN2, HIPK2, HMGA1, HSD17B1, HSD17B14, HTRA3, IDO2, IGSF5, IHH, IL17RB, IL20RB, IL6, KATNAL2, KCNIP1, KCNRG, KLK13, KLRC2, KRT222, KRT5, KRT86, LRRC23, MAPK13, MAPK8IP1, MCIDAS, MED25, MGARP, MT1E, MTUS2, MUSK, MYL10, NAV2, NDST4, NEFM, NMRK2, NSUN4, PACSIN1, PCP4, PEX5L, PF4, PIM2, PLA2G1B, PLB1, PLEKHS1, PLPP7, POPDC1, POPDC2, POU6F2, PPARD, PRDM12, PRSS37, QRFP, RAPSN, RASAL1, REEP4, RETN, RHPN1, RIN3, RNASE1, ROPN1L, RUNX3, SERPINE1, SH2D1B, SH2D4A, SIPA1L3, SIRPA, SKA2, SLC25A22, SLC47A1, SNTN, SOD3, SPATA3, SPATA32, SPHK1, SPRR3, SRD5A2, STMN2, STX1B, TFF2, TFF3, THEM5, TIAM1, TIAM2, TIGIT, TLR2, TMEM125, TNNI3, TNP1, TRH, TRIM9, TTLL9, TUBAL3, ULBP3, USP2, VGLL1, VSTM1, WFS1, WNT5B, XIRP1, ZBED2, ZIM3, ZNF33B, ZSWIM4
Column: srep39398-s9.xls-DownGene2GO-QuerySymbol; srep39398-s9.xls-DownGO2Gene-Symbol
Caption: Supplementary Table S9

Genes (203): A1BG, ABCC4, ACMSD, ADAMTS5, AGR2, ALOX12, AMH, AQP4, AQP9, ARL11, ARL5C, ASCL3, BCL3, BHMT, BST1, C22orf23, CAV1, CBX8, CCL25, CCL27, CCL3, CCL3L3, CCR9, CD1A, CD300C, CD84, CDH12, CDHR3, CDKN2B, CDKN3, CDSN, CLPS, CLSTN2, CNTFR, COL4A2, COLGALT2, COX6B2, CREB3L1, CREB5, CSRNP1, CTF1, CTSG, CYB5A, CYCS, CYP4B1, D2HGDH, DHCR7, DOCK3, EDN2, EGR2, EN1, ENTPD3, ERG28, FABP4, FCAR, FCER2, FCRL6, FGF22, FHIT, FLG2, FOSL1, FSTL3, FUCA2, FXYD2, GADD45G, GFI1B, GIMAP6, GJB4, GLIS2, GPRC5A, GREM1, GSTA1, GTSF1L, H1-6, H2BW1, H3-3B, HCN2, HIPK2, HMGA1, HMGN1, HSBP1, HSD17B1, HSD17B14, HTRA3, IDO2, IFNA14, IFNW1, IGSF5, IHH, IL17RB, IL20RB, IL6, KATNAL2, KCNIP1, KCNRG, KIR3DL1, KLK13, KLRC1, KRT222, KRT5, KRT86, LGALS9B, LRRC23, MAPK13, MAPK8IP1, MCIDAS, MED25, MGARP, MT1E, MTUS2, MUSK, MYL10, MYL9, NAV2, NDST4, NEFM, NMRK2, NSUN4, OLR1, OR10G9, OR2M2, OR4F3, OR52D1, OR6N1, OR8H3, PACSIN1, PCP4, PEX5L, PF4, PIM2, PINLYP, PIP, PLA2G1B, PLB1, PLEKHS1, PLPP7, POLR3F, POPDC1, POPDC2, POU6F2, PPARD, PRDM12, PRSS37, QRFP, RAPSN, RASAL1, REEP4, RETN, RHPN1, RIN3, RNASE1, RNASE6, ROPN1L, RPL22L1, RUNX3, SERPINE1, SH2D1B, SH2D4A, SIPA1L3, SIRPA, SKA2, SLC25A22, SLC47A1, SNTN, SNU13, SOD3, SPATA3, SPATA32, SPHK1, SPRR3, SRD5A2, SSU72, STMN2, STX1B, SYT5, TFF2, TFF3, THEM5, TIAM1, TIAM2, TIGIT, TLR2, TM7SF2, TMEM125, TNNI3, TNP1, TRH, TRIM9, TTLL9, TUBAL3, UBTFL1, ULBP3, UQCRH, USP2, VGLL1, VSTM1, WFS1, WNT5B, XIRP1, ZBED2, ZIM3, ZNF33B, ZSWIM4
Column: srep39398-s9.xls-DownGene2GO-SubjectSymbol
Caption: Supplementary Table S9

Paper: PMC5159859 (part 3 of 4)
